Gene lists read by software from the paper's tables and supplementary files (Rummagene). Names were converted to human gene symbols, whatever the organism studied; row order is not kept.

Genes (7): ATP5PF F2 F3 F5 F7 F8 F9
Column: nihms835319.nxml--Unnamed_0
Caption: each of the quantities. The results of Kendall’s tau correlation analysis are presented in **Table 7**  The Kendall’s tau correlation of different maintenance factorsSizeF1F2F3F4F5F6F7F8F9

Paper: PMC5207222
